Gene lists read by software from the paper's tables and supplementary files (Rummagene). Names were converted to human gene symbols, whatever the organism studied; row order is not kept.

Genes (38): AGR2 ALDH1A1 CALML5 CLNS1A CSTA DICER1 DSG1 DSP ERH FABP5 GAPDH GSTP1 HSPA5 HSPA9 JUP KCTD2 KCTD5 KIF11 KPRP KRT6B LSM4 MOB2 MUC17 NUCLEOLIN PIP PPM1B PRDX1 PRMT5 QPRT RPA1 RPA2 RPA3 RPL18 RPS11 SNX27 STK38 TXN WDR77
Column: bcj-482-1-BCJ20240204-s002.xlsx-Method_1_non-crosslinked-Gene_names; bcj-482-1-BCJ20240204-s002.xlsx-Method_1_crosslinked-Gene_names

Genes (999): AARS1 ABCB6 ABCD3 ABCE1 ABCF2 ABHD14B ACAA1 ACAA2 ACAT1 ACAT2 ACLY ACO1 ACOT13 ACP1 ACSF2 ACSL3 ACSL5 ACSS2 ACTB ACTG1 ACTN4 ACTR3 ACY1 ADAR ADH5 ADNP AFG3L2 AGL AGO2 AGPS AGR2 AHCY AHNAK AHSA1 AIFM1 AIMP1 AK4 AKR1A1 AKR1C2 AKR1C3 AKR1D1 AKR7A2 ALDH18A1 ALDH1A1 ALDH5A1 ALDH7A1 ALDH9A1 ALDOA ALDOC ALYREF ANXA1 ANXA3 ANXA4 ANXA5 AP1B1 AP1G1 AP1M2 AP1S1 AP2A1 AP2B1 AP2M1 AP2S1 AP3B1 AP3D1 AP3M1 APEH APEX1 APMAP APOBEC3B APRT ARAP1 ARCN1 ARF4 ARF5 ARFGEF2 ARG1 ARHGDIA ARL1 ARL15 ARL6IP1 ARL6IP5 ARPC1A ARPC1B ARPC2 ARPC3 ARPC4 ARRB1 ASS1 ATIC ATL3 ATP1A1 ATP1B1 ATP1B3 ATP2A2 ATP5F1A ATP5F1B ATP5F1C ATP5MF ATP5PB ATP5PO ATP6V0A1 ATP6V1A BCAM BCAP31 BLM BLOC1S2 BLVRB BMS1 BPHL BPNT1 BSG BTF3 BUB3 CA2 CACYBP CAD CALR CAMK2D CAND1 CANX CAP1 CAP2 CAPN1 CAPNS1 CAPZA1 CAPZA2 CAPZB CARM1 CASK CBR1 CBX3 CCAR1 CCAR2 CCT2 CCT3 CCT4 CCT5 CCT6A CCT7 CCT8 CD59 CD9 CDC42 CDC5L CDH1 CDH17 CDIPT CDK1 CEP290 CES1 CFL1 CHCHD3 CHD4 CHORDC1 CHTOP CIRBP CKAP4 CKB CLDN4 CLIC1 CLIC3 CLIC4 CLTC CLUH CMPK1 CNBP CNDP2 CNOT1 CNP COASY COPA COPB1 COPB2 COPE COPG1 CORO1B CORO1C CORO2A COTL1 COX6C COXFA4 CPNE1 CPNE3 CPS1 CPSF1 CPSF2 CPSF4 CPSF6 CPSF7 CPT1A CPT2 CROCC CS CSE1L CSNK2B CSRP1 CSTF3 CTNNA1 CTNNB1 CTNND1 CTSA CTSB CTSD CYB5B CYB5R3 CYC1 CYCS CYFIP1 CYP27A1 CYP2S1 CZIB DAD1 DARS1 DCTN1 DCXR DDB1 DDOST DDX1 DDX17 DDX21 DDX23 DDX39A DDX39B DDX46 DDX5 DDX6 DGAT1 DHCR24 DHCR7 DHRS7B DHX15 DHX30 DHX36 DHX38 DHX9 DIS3 DKC1 DLAT DLST DNAJA2 DNM2 DNPEP DNPH1 DOCK4 DOCK9 DPM3 DPP3 DPYSL2 DSP DSTN DTD1 DYNC1H1 DYNC1I2 DYNLL1 DYNLL2 DYNLT1 EBP ECHS1 ECI1 ECPAS EEF1D EEF1G EEF2 EFTUD2 EI24 EIF2S1 EIF3A EIF3B EIF3D EIF3E EIF3F EIF3G EIF3I EIF3L EIF4A1 EIF4A3 EIF4B EIF4G1 EIF6 ELAVL1 ELOB ELOC ELOVL1 EML4 ENO1 EPCAM EPHX1 EPPK1 EPRS1 EPS8L2 ERH ERMP1 ERO1A ERP29 ESD ESRP1 ETFA ETFB EWSR1 EZR FABP1 FAF2 FAM162A FARSB FASN FAU FBL FBXO2 FDPS FH FIS1 FKBP11 FLNA FLNB FLNC FN1 FRK FSCN1 FUBP1 FUBP3 FUS G3BP1 G6PD GALK1 GANAB GAPDH GAR1 GART GCN1 GDI2 GEMIN5 GFPT1 GGCT GLOD4 GLUL GNA11 GNAS GNB1 GPD2 GPI GRHPR GSR GSTK1 GSTO1 GSTP1 GYS1 H1-0 H1-2 H1-5 H3-3A H3C15 H4C1 HACD3 HACL2 HADH HADHA HADHB HDGF HDLBP HEATR1 HEBP1 HINT1 HINT2 HK1 HK2 HM13 HMGCS2 HNMT HNRNPA0 HNRNPA2B1 HNRNPA3 HNRNPAB HNRNPC HNRNPD HNRNPDL HNRNPF HNRNPH1 HNRNPH2 HNRNPH3 HNRNPK HNRNPL HNRNPM HNRNPR HNRNPU HNRNPUL1 HNRNPUL2 HP1BP3 HPRT1 HSD17B11 HSD17B4 HSP90AA1 HSP90AB1 HSP90B1 HSPA4 HSPA5 HSPA8 HSPA9 HSPD1 HSPE1 HSPH1 HUWE1 HYOU1 IARS1 IARS2 IDH1 IDH2 IGF2BP1 IGF2BP3 ILF2 ILF3 IMMT IMPDH2 IPO5 IPO7 IPO9 IQGAP1 IQGAP2 ITPR3 JAK1 JUP KARS1 KCMF1 KHDRBS1 KHSRP KIAA1217 KIF5B KLC1 KPNB1 KRT18 LARS1 LASP1 LBR LDHA LDHB LGALS2 LGALS3 LIMA1 LMAN1 LMAN2 LMNA LMNB1 LMNB2 LMO7 LPCAT3 LRPPRC LRRC59 LSM4 LSM6 LTA4H LUC7L3 M6PR MACROH2A1 MAGT1 MAPRE1 MARCKS MAT2A MATR3 MBOAT7 MCCC2 MCM3 MCM6 MCM7 MCTS1 MCU MDH1 MDH2 ME1 MED23 MGST2 MGST3 MIF MLEC MMS19 MOGS MPDU1 MRE11 MRPL4 MSH2 MSH6 MT-ATP6 MT-CO2 MTARC2 MTCH2 MTHFD1 MTTP MUC17 MYADM MYDGF MYH10 MYH14 MYH9 MYL6 MYO18A MYO1A MYO1B MYO1C MYO1D MYO5B MYO6 MYOF NAA25 NACA NAMPT NANS NARS1 NAT10 NCBP1 NCKAP1 NDRG1 NDUFA12 NDUFA13 NDUFAF2 NDUFS7 NEDD8 NF1 NGDN NHERF1 NIPSNAP1 NIT2 NME1 NMT1 NOLC1 NONO NOP2 NOP56 NOP58 NPLOC4 NPM1 NT5C2 NUCLEOLIN NUMA1 NUP155 NUP160 NUP188 NUP205 NUP93 NUTF2 NXF1 ODR4 OGDH OSBP OTUB1 P4HB PA2G4 PABPN1 PAFAH1B1 PAFAH1B2 PAFAH1B3 PAICS PARK7 PARP1 PBRM1 PCBP1 PCK2 PCMT1 PCNA PDCD6IP PDHA1 PDHB PDIA3 PDIA4 PDIA6 PDLIM5 PEBP1 PEX11B PFKFB2 PFKFB4 PFKL PFKM PFKP PFN1 PGAM1 PGAM5 PGD PGK1 PGM1 PGM3 PGPEP1 PGRMC2 PHB1 PHB2 PHGDH PHPT1 PI4KA PICALM PIP5K1C PITPNA PITPNB PKM PKP3 PLEC PMPCA PNP PNPO PNPT1 POF1B POLR2G POLR2H POR PPA1 PPHLN1 PPIA PPIB PPIL1 PPL PPM1B PPME1 PPP1CA PPP2R1A PPP6C PRDX1 PRDX2 PRDX3 PRDX4 PRDX5 PRDX6 PRKAA1 PRKCSH PRKDC PRMT1 PRPF19 PRPF6 PRPF8 PRXL2A PSMA1 PSMA3 PSMA4 PSMA5 PSMA6 PSMA7 PSMB1 PSMB3 PSMB5 PSMC1 PSMC2 PSMC4 PSMC5 PSMD1 PSMD2 PSMD3 PSMD6 PSMD7 PSME2 PSMF1 PSMG1 PSPC1 PTBP1 PTBP3 PTGES3 PTGR1 PTPRF PTRH2 PTS PUS1 PYCR1 PYGB PYGL QPRT RAB10 RAB14 RAB18 RAB1A RAB21 RAB35 RAB5C RAB7A RAB8A RACK1 RAD50 RAE1 RALB RALY RAN RANBP1 RANBP2 RAP1B RARS1 RBM10 RBM14 RBM15 RBM39 RBMX RBMXL1 RBPMS RCC1 RCC2 RDH11 RDX RECQL REEP5 REEP6 RFC3 RHOA RNH1 RNPEP RO60 ROCK2 ROMO1 RPA2 RPL10 RPL10A RPL11 RPL12 RPL13 RPL13A RPL14 RPL15 RPL17 RPL18 RPL18A RPL19 RPL21 RPL22 RPL23 RPL23A RPL24 RPL26 RPL27 RPL27A RPL28 RPL29 RPL3 RPL30 RPL31 RPL34 RPL35 RPL35A RPL36 RPL37A RPL38 RPL4 RPL5 RPL6 RPL7 RPL7A RPL8 RPL9 RPN1 RPN2 RPS11 RPS12 RPS13 RPS14 RPS15 RPS15A RPS16 RPS17 RPS18 RPS19 RPS2 RPS20 RPS21 RPS23 RPS24 RPS25 RPS27 RPS28 RPS29 RPS3 RPS3A RPS4X RPS5 RPS6 RPS7 RPS8 RPS9 RPSA RRBP1 RSL1D1 RTCB RTN4 RTRAF RTTN S100A10 S100A11 S100A14 S100A4 S100A6 SAFB SAR1A SART1 SC5D SCCPDH SCP2 SCRN2 SCYL2 SDHA SDHB SEC11A SEC13 SEC22B SEC23A SEC24A SEC24C SEC31A SEC61B SEC61G SEH1L SERBP1 SERPINB1 SERPINH1 SF3A1 SF3B1 SF3B2 SF3B3 SFN SFPQ SFXN1 SFXN3 SGPL1 SHMT1 SHMT2 SI SLC16A1 SLC19A3 SLC25A1 SLC25A11 SLC25A13 SLC25A3 SLC25A5 SLC25A6 SLC27A2 SLC2A1 SLC35B2 SLC3A2 SLC7A5 SLC7A7 SMC1A SMC3 SMU1 SND1 SNRNP200 SNRNP70 SNRPA1 SNRPD1 SNRPD2 SNRPD3 SNRPE SNRPF SNX12 SORD SPCS1 SPCS2 SPIN1 SPIN4 SPINT2 SPR SPTAN1 SPTBN1 SRM SRP14 SRP9 SRPRA SRPRB SRSF1 SRSF10 SRSF2 SRSF3 SRSF6 SRSF7 SRSF9 SSR1 SSR3 SSR4 SSRP1 STARD10 STAT3 STAU1 STK38 STK38L STOM STOML2 STT3A STT3B STXBP2 STXBP3 SUB1 SUCLG1 SUCLG2 SUMO1 SUN1 SUPT16H SUPV3L1 SURF4 SYNCRIP SYNGR2 SYNJ2BP TAF15 TAGLN2 TARDBP TBK1 TBL2 TCP1 TECR TES TFAM TFG TFRC TGM2 THEM6 THOC2 THRAP3 TIMM44 TJP1 TKFC TKT TM9SF2 TM9SF3 TM9SF4 TMED10 TMED2 TMED4 TMED7 TMED9 TMEM109 TMEM33 TMEM38B TMEM43 TMEM97 TMPO TMT1A TMT1B TNPO1 TOMM22 TOMM40 TOP1 TOP2A TOP2B TPD52L2 TPI1 TPP2 TPR TPT1 TRA2A TRA2B TRAF4 TRAM1 TRAP1 TRIM23 TRIM25 TRIM28 TSLIG3B TST TTN TUBA1C TUBB TUBB4B TUBB8 TUFM TXN TXNDC17 TXNDC5 U2AF1 UBA1 UBE2L3 UBE2M UBE2V1 UBE2Z UBR4 UFSP2 UGDH UGGT1 UGP2 UQCRC1 UQCRQ USP14 USP38 USP39 USP5 USP7 VAPB VASP VCP VDAC1 VDAC2 VDAC3 VIL1 VKORC1L1 VPS29 VTN WARS1 WDR1 WDR36 XPO1 XPO7 XRCC5 XRCC6 XRN2 YBX1 YIF1A YKT6 YWHAB YWHAE YWHAG YWHAQ YWHAZ ZMPSTE24 ZNF207 ZW10
Column: bcj-482-1-BCJ20240204-s002.xlsx-Method_2_crosslinked-Gene_names

Paper: PMC12172626
